Source: Rummagene, which extracts columns of genes from supplementary tables. Genes are given as human symbols even where the study used another organism, and not in the table's order.

Genes (1875): A4GNT, AAAS, AACS, AANAT, AARS2, ABCA1, ABCA12, ABCA5, ABCB10, ABCB8, ABCB9, ABCC4, ABCC8, ABCG5, ABHD10, ABHD14B, ABHD16B, ABHD5, ABLIM2, ABRAXAS2, ACAD10, ACADVL, ACAN, ACAP1, ACAP3, ACE2, ACOX2, ACP6, ACR, ACRBP, ACSF2, ACSF3, ADAD2, ADAM17, ADAM19, ADAM22, ADAM8, ADAMTS12, ADAMTS14, ADAMTS4, ADAMTSL4, ADARB1, ADAT1, ADCK1, ADD1, ADGRD1, ADGRF5, ADGRG1, ADGRG3, ADGRG6, ADGRL2, ADORA1, ADPGK, ADRA1A, ADRB2, AEBP1, AEN, AFAP1, AFF3, AGBL2, AGBL5, AGPAT3, AGPAT4, AGRN, AGT, AHDC1, AHSA1, AHSG, AIFM3, AIRE, AK5, AK7, AK8, AKAP1, AKAP11, AKAP13, AKAP3, AKAP9, AKR1A1, AKT2, ALCAM, ALDH1L1, ALDH8A1, ALDOB, ALDOC, ALOX5, ALPK3, AMPH, ANAPC2, ANGPTL4, ANKEF1, ANKFY1, ANKRD12, ANKRD13D, ANKRD24, ANKS3, ANO6, ANXA1, ANXA6, ANXA7, AOAH, AP3B2, AP4M1, AP5M1, APLNR, APMAP, AQP3, ARAF, ARAP1, ARFGAP1, ARFGAP2, ARFGEF2, ARG1, ARHGAP24, ARHGAP32, ARHGAP35, ARHGDIB, ARHGEF10, ARHGEF10L, ARHGEF11, ARHGEF12, ARHGEF28, ARHGEF37, ARID4B, ARID5B, ARMC12, ARMC6, ARPC1B, ARSG, ARSI, ARV1, ARVCF, ASAP2, ASAP3, ASB1, ASB10, ASB15, ASB16, ASCC2, ATAD2, ATAD2B, ATF6B, ATF7IP2, ATG2B, ATG4B, ATM, ATP10B, ATP12A, ATP13A2, ATP13A3, ATP2A3, ATP2B3, ATP2B4, ATP6V0A2, ATP7A, ATP8A2, ATXN10, AURKA, AZIN2, B4GALNT3, BAG5, BAIAP2, BAIAP2L1, BAIAP3, BANF2, BAZ1B, BAZ2A, BBS9, BCDIN3D, BCL2, BCL7B, BCL9, BCL9L, BCO1, BCOR, BHLHE40, BICDL2, BLM, BLTP2, BLZF1, BMP2, BNIP3, BNIPL, BOD1L1, BPTF, BRD9, BRF2, BSN, BSND, BTN1A1, BUB1, BYSL, C10orf71, C17orf67, C18orf54, C1QTNF1, C1RL, C22orf23, C2orf68, C5orf22, C6, C7orf57, CA12, CA5A, CA9, CAB39, CABIN1, CACNA1F, CACNA1I, CACNG1, CAD, CALD1, CALHM5, CALHM6, CAMKK1, CAMSAP1, CAMTA2, CANT1, CARD10, CARD11, CARD14, CARHSP1, CARMIL2, CARS1, CASKIN2, CASP2, CASP6, CATSPERD, CAVIN2, CBLIF, CBR4, CC2D1B, CC2D2A, CCDC112, CCDC122, CCDC127, CCDC138, CCDC146, CCDC152, CCDC158, CCDC171, CCDC181, CCDC198, CCDC63, CCDC66, CCDC68, CCDC71, CCDC81, CCDC83, CCDC88B, CCDC92, CCND1, CCP110, CCR4, CCT3, CCT5, CD101, CD151, CD180, CD276, CD6, CD80, CD93, CDC37, CDC42BPB, CDC42BPG, CDC42EP1, CDCP2, CDH1, CDH15, CDH17, CDH3, CDH4, CDH5, CDHR1, CDHR2, CDK5RAP2, CDK5RAP3, CDK8, CEBPE, CELSR2, CEP104, CEP162, CEP170, CEP350, CEP43, CEP55, CEP63, CEP85, CEP89, CER1, CERK, CERS3, CERS4, CFAP100, CFAP107, CFAP157, CFAP210, CFAP418, CFAP43, CFAP45, CFAP53, CFAP58, CFAP65, CFAP91, CFP, CFTR, CH25H, CHADL, CHCT1, CHD1L, CHD5, CHD6, CHEK1, CHFR, CHGA, CHRD, CHRNA3, CHST10, CHST15, CHTF18, CIAO3, CIB2, CIC, CIMIP2A, CLCN7, CLK1, CLMN, CLPTM1L, CLRN2, CLSTN1, CLSTN2, CLYBL, CMPK2, CNGA4, CNNM4, CNTNAP4, CNTRL, CNTROB, COBLL1, COG3, COG4, COG6, COL12A1, COL15A1, COL16A1, COL18A1, COL1A2, COL20A1, COL22A1, COL24A1, COL27A1, COL3A1, COL4A1, COL4A2, COL4A4, COL4A6, COL6A6, COL7A1, COMMD8, CORIN, CORO1A, CORO6, COX15, CPA1, CPA6, CPAP, CPB1, CPD, CPN2, CPPED1, CPSF1, CPT1B, CPT1C, CRACR2A, CREB3L1, CREB3L2, CREBRF, CRELD1, CROT, CRYBG2, CRYBG3, CRYGC, CRYL1, CSMD2, CSMD3, CSRNP3, CST6, CTDP1, CTNNBIP1, CTRC, CTSK, CTSS, CTSW, CTU2, CUX2, CWF19L1, CX3CR1, CXCR3, CYB561A3, CYBRD1, CYP11A1, CYP1A1, CYP24A1, CYP7A1, CYP7B1, DAGLB, DAP3, DBF4, DBI, DBT, DBX1, DCHS1, DCHS2, DCLRE1A, DCLRE1B, DCLRE1C, DCP1A, DCST1, DCTN1, DCTN6, DDIT4, DDX24, DDX47, DDX54, DEF8, DEGS2, DEK, DENND1C, DENND3, DENND4A, DHCR7, DHODH, DHRS9, DHTKD1, DHX29, DHX34, DHX37, DHX38, DHX57, DICER1, DIS3L2, DISP1, DIXDC1, DLG5, DLK2, DLL1, DLL4, DMAP1, DMGDH, DNAAF1, DNAAF11, DNAAF5, DNAAF8, DNAI2, DNAJC11, DNASE1L3, DNTT, DOCK1, DOCK10, DOCK5, DOCK8, DOP1B, DPH7, DPP10, DPP4, DPP6, DPP9, DPYS, DPYSL4, DQX1, DRC1, DRC2, DRC7, DRP2, DSC2, DSC3, DSE, DSEL, DSG3, DTYMK, DUOX2, DUOXA2, DUS1L, DUS2, DYNC2I2, DYNC2LI1, DYNLT5, DYRK3, DYSF, DZIP1, E2F8, ECD, ECE1, ECHS1, ECI1, EDAR, EDC4, EEA1, EEF2K, EFCAB6, EFCAB7, EFR3A, EGFR, EHBP1, EHD4, EHF, EHMT1, EIF2B5, EIF3I, EIF4E1B, EIF4E2, EIF4G1, EIPR1, ELANE, ELF3, ELL3, EMILIN3, EML1, ENDOD1, ENOPH1, ENPP4, ENPP5, ENTHD1, ENTPD5, EOGT, EPCAM, EPDR1, EPHA1, EPHA8, EPHB6, EPN1, EPRS1, EPS8L3, EPSTI1, ERBIN, ERICH3, ERMN, ERN2, ERP29, ERP44, ESYT1, ETS2, EVI5L, EVPL, EVX2, EXO1, EXO5, EXOC6, EXOC7, EXOC8, EYA3, F13A1, F2R, F2RL1, F2RL2, F5, FAAH, FABP1, FADS2, FADS6, FAM117B, FAM120B, FAM135B, FAM163A, FAM184B, FAM193B, FAM194C, FAM234B, FAN1, FANCD2, FASN, FASTKD4, FAT4, FBF1, FBH1, FBLN7, FBXL18, FBXO17, FBXO4, FBXO47, FBXW5, FCHO1, FCSK, FDFT1, FDXR, FER, FER1L6, FERMT2, FERMT3, FGA, FGD2, FHIP1A, FHOD1, FILIP1L, FKBP4, FLNB, FLT1, FLVCR1, FMO2, FNDC1, FNDC3A, FNIP1, FOXF1, FOXH1, FOXJ1, FOXJ2, FOXJ3, FOXO1, FRAS1, FREM1, FREM2, FRMD4B, FRMPD1, FRY, FSAF1, FSCN1, FSCN2, FSD1, FSD2, FSTL5, FUBP3, FUCA1, FUNDC2, FXR2, G2E3, GABRP, GABRQ, GAK, GAL3ST3, GALNT15, GALNT3, GALNT6, GALR1, GANAB, GAPDHS, GAR1, GARNL3, GATB, GCAT, GCC1, GCM1, GCN1, GCNT1, GDF9, GEMIN4, GEMIN6, GEN1, GET4, GFM2, GFRA3, GGA1, GGCX, GGT7, GK5, GLDC, GLE1, GLIS2, GLRX3, GNA15, GNPAT, GNRHR, GOLGA1, GOLGA3, GOLGA4, GOLGB1, GP6, GPAA1, GPALPP1, GPAT2, GPATCH4, GPC1, GPC4, GPD2, GPR107, GPR137B, GPR142, GPR151, GPR155, GPR156, GPR50, GPR65, GPR83, GPRC5C, GPT, GRAMD1A, GRAMD4, GRID2IP, GRIN2C, GRM3, GRN, GRPEL1, GSE1, GSN, GSTCD, GTF2I, GTF3A, GTF3C1, GTPBP3, GUCA2A, GUCY1A1, GUCY2C, GUF1, GXYLT1, GZMA, H6PD, HABP2, HABP4, HACL2, HAPLN1, HAPLN4, HARS2, HAUS5, HCCS, HCK, HDAC4, HDAC8, HEATR5A, HEATR5B, HELZ, HES6, HGFAC, HID1, HIP1, HIPK2, HIRA, HIVEP2, HK1, HLA-DMA, HMGCR, HMGXB3, HNRNPDL, HOXA3, HPS1, HSD17B7, HSD3B7, HSF5, HSPG2, HTR3A, HTT, IARS1, IARS2, IBSP, ICE2, ICOS, IDH1, IFT54, IFT81, IFTAP, IGDCC3, IGF2R, IGFALS, IGHMBP2, IGSF1, IGSF9B, IL12B, IL17F, IL20RA, ILDR2, IMMP1L, IMPG1, INCENP, INHA, INPP4A, INPP5D, INSYN1, INTS1, INTS6, INTS7, INTS8, IQCE, IQGAP3, IRAK2, IRAK3, IRF3, ISG20L2, ITFG1, ITGA2B, ITGA4, ITGA5, ITGA7, ITGA9, ITIH1, ITIH5, ITSN2, IZUMO1R, JADE1, JADE3, JAK2, JAK3, KANK4, KANSL1, KANSL1L, KANSL3, KARS1, KATNAL2, KAZN, KCNA10, KCNH8, KCNJ6, KCNK1, KCNK6, KCNN4, KDM3B, KDM6A, KDM8, KEL, KIAA0319L, KIAA0930, KIAA1958, KIF11, KIF13A, KIF16B, KIF18A, KIF18B, KIF19, KIF20B, KIF21A, KIF3A, KIF6, KISS1R, KL, KLF11, KLHDC9, KLHL30, KLHL35, KLHL38, KLHL6, KLHL8, KMT2C, KMT5B, KNDC1, KRIT1, KRT13, KSR1, KTN1, KY, KYAT1, LAD1, LAG3, LAMA2, LAMA3, LAMA4, LAMC3, LAP3, LAT, LATS1, LAYN, LBR, LCP2, LCT, LDLR, LGALS2, LGALS3BP, LGALS8, LGR4, LGSN, LIN37, LINGO4, LINS1, LIPC, LIPK, LIPT1, LMAN1, LMCD1, LMF2, LMNA, LMO7, LPIN1, LPIN2, LPIN3, LPP, LRBA, LRFN2, LRP1, LRP4, LRP8, LRRC14B, LRRC17, LRRC19, LRRC2, LRRC20, LRRC24, LRRC47, LRRC69, LRRC71, LRRC8E, LRRFIP1, LRRFIP2, LRRIQ3, LRRK2, LSM14B, LSS, LTA4H, LTBP3, LTF, LTN1, LTO1, LURAP1, LVRN, LYPD3, LYPD4, LYPD6B, LYVE1, LZIC, LZTS2, MACIR, MAK, MAL, MALT1, MAMDC2, MAMDC4, MAML1, MANBA, MANEA, MAP1A, MAP1B, MAP1S, MAP3K4, MAP3K5, MAPDA, MAPK4, MAPKBP1, MAPT, MARCHF10, MARCHF4, MARK1, MARK3, MASP1, MASP2, MATN2, MCCC1, MCF2L, MCM3AP, MCM8, MCMDC2, MCTP2, MDH1B, MDM2, MED25, MEGF6, MEGF8, MEI1, MEP1A, METTL14, METTL15, METTL26, METTL4, MFAP5, MFN2, MGAT5, MGLL, MIB2, MICALL1, MICU2, MIDEAS, MIEF2, MIMS2, MINK1, MISP, MKI67, MKS1, MLF1, MLH1, MLLT6, MLPH, MMRN1, MMUT, MOB2, MOCOS, MOCS1, MON1B, MORC4, MPDZ, MRGPRF, MRPL11, MRPL19, MRPL55, MRPS23, MRPS27, MRPS30, MRPS5, MRPS6, MRTFA, MRTFB, MSH3, MSH6, MST1, MTA3, MTARC2, MTBP, MTCL1, MTF1, MTFR2, MTHFD1L, MTIF2, MTMR12, MTSS2, MUS81, MVB12B, MVD, MVP, MYBPC1, MYBPC3, MYBPH, MYCBP2, MYCBPAP, MYDGF, MYF5, MYH11, MYH3, MYMK, MYO15B, MYO18A, MYO18B, MYO1H, MYOM2, MYOT, MYT1, MYT1L, MZB1, N4BP3, NADSYN1, NAV3, NBAS, NBEAL2, NCAPG, NCAPG2, NCEH1, NCF2, NCKAP5L, NCLN, NCOA2, NCOR1, NDC1, NDUFAF7, NDUFB2, NDUFB4, NEDD1, NEFM, NEIL1, NEK8, NEO1, NES, NETO1, NEU1, NEXMIF, NFAT5, NFATC2, NFE2L1, NFRKB, NFX1, NGEF, NHLRC1, NHLRC3, NHSL1, NID1, NIN, NKD1, NKPD1, NKX3-1, NLRC5, NLRP3, NME7, NMUR2, NNMT, NNT, NOC3L, NOC4L, NOD2, NOL11, NOL6, NOL9, NOM1, NOP14, NOP2, NOP56, NOS2, NOX3, NOXO1, NPHP4, NPTX2, NR4A1, NRDC, NRDE2, NRIP1, NRP1, NRP2, NRROS, NT5E, NTF4, NTPCR, NTSR1, NUAK2, NUFIP1, NUGGC, NUP133, NUP155, NUP188, NUP210, NUP210L, NUP42, NUP62, NUP88, NVL, NWD2, NXPH3, NYAP1, OASL, ODF2, ODR4, OGDHL, OLFM1, OLFML3, OMD, OPLAH, ORC4, ORC6, OS9, OSBPL10, OSBPL11, OSBPL2, OSER1, OSGIN1, OSMR, OTOL1, OTUB2, OTUD4, OTUD7B, OTULINL, P2RX4, P2RX7, P2RY6, P3H1, PACS1, PADI1, PADI6, PALD1, PALS1, PAM, PAMR1, PAN3, PANK4, PAPLN, PAQR8, PARD3, PARD6A, PARP11, PARVG, PASK, PATJ, PAX1, PCCA, PCDH12, PCED1A, PCK1, PCK2, PCM1, PCNX1, PCNX4, PCP2, PCSK4, PDCD11, PDCD6IP, PDE10A, PDE12, PDE1A, PDE3B, PDE6A, PDE9A, PDF, PDGFA, PDK4, PECAM1, PELP1, PEMT, PEPD, PES1, PEX1, PFAS, PFKFB3, PGAM5, PGBD5, PGC, PGM2, PHACTR2, PHACTR4, PHF2, PHRF1, PHYHD1, PICALM, PID1, PIDD1, PIEZO2, PIGG, PIGT, PIGU, PIGV, PIK3CD, PIK3R1, PIK3R5, PIK3R6, PIKFYVE, PINX1, PITPNM2, PITPNM3, PIWIL2, PKD1, PKHD1L1, PKIB, PKP3, PLA2G1B, PLA2G4D, PLA2G5, PLA2G6, PLB1, PLCB3, PLCE1, PLCG2, PLEKHA4, PLEKHA6, PLEKHA7, PLEKHA8, PLEKHG1, PLEKHG6, PLEKHM3, PLEKHS1, PLIN2, PLK1, PLK3, PLPP5, PLPP7, PLXNA4, PLXNB2, PLXND1, PM20D2, PMCH, PMS1, PMVK, PNKP, PNLDC1, PNLIP, POC1A, POGK, POGLUT1, POLA2, POLD1, POLE, POLR1G, POLR1H, POMGNT2, POMT1, POPDC2, POR, POSTN, POU2AF3, PPARGC1B, PPEF1, PPFIA4, PPIC, PPIL4, PPIL6, PPL, PPM1K, PPP1R13B, PPP1R16A, PPP1R26, PPP1R37, PPP6R2, PPWD1, PRDM14, PRDM16, PRF1, PRIMPOL, PRKCQ, PRKG2, PROCA1, PROCR, PRODH2, PROKR1, PROM2, PRPH2, PRR12, PRR19, PRRC2C, PRSS53, PRSS54, PRTG, PSMG3, PTBP3, PTCH2, PTGDR, PTGER4, PTGES2, PTGFRN, PTGR1, PTPDC1, PTPN13, PTPN14, PTPN23, PTPN4, PTPRB, PTPRQ, PTPRU, PTPRZ1, PUS1, PVALB, PXDN, PXK, PYGM, QRICH1, QRICH2, QSOX1, RAB11FIP4, RAB11FIP5, RAB3GAP2, RAD17, RADX, RANGRF, RAPGEF1, RAPGEF4, RASAL1, RASGEF1A, RASGRF2, RASGRP4, RBM19, RBM26, RBM33, RBM44, RBP3, RBPJL, RC3H1, RCC1L, RCSD1, RDH13, RECQL5, RELN, RELT, REM1, RENBP, RETSAT, REV1, REV3L, RFX2, RGR, RGS1, RGS12, RGS17, RGS19, RGS20, RGS22, RGS5, RGS8, RGS9, RHBDD1, RHBDL3, RHOU, RIC1, RIC3, RIC8A, RIF1, RIMBP2, RIN1, RIOX2, RIPK4, RMP64, RNASEL, RND1, RNF103, RNF138, RNF157, RNF17, RNF182, RNF186, RNF212B, RNFT1, RNH1, ROBO2, RPA1, RPAP1, RPAP3, RPN2, RRAD, RRBP1, RRP1, RRP12, RSRP1, RTL6, RTN4IP1, RTTN, RUBCNL, RXRG, RYR1, SACK1B, SACK1E, SACK1G, SACK1H, SALL3, SAMD11, SAMD4A, SAMD4B, SAMSN1, SANBR, SARDH, SASH3, SAXO1, SAXO4, SBNO2, SCARA3, SCARB1, SCARB2, SCLY, SCN3A, SCN4A, SCN8A, SCNN1G, SCYL1, SCYL3, SDCBP2, SDK1, SDK2, SEC16A, SEC16B, SEC24D, SECISBP2, SEL1L3, SELP, SEMA4A, SEMA4F, SEMA4G, SEMA6A, SEPSECS, SERAC1, SERINC1, SERINC2, SERPINA11, SERPINA7, SERPINB2, SERPING1, SESN2, SETD2, SETD3, SETD7, SEZ6L, SFMBT2, SFTPB, SFTPC, SFTPD, SGCG, SGPP2, SGSH, SGSM3, SH2D3C, SH3BP1, SH3BP2, SH3BP4, SH3BP5, SH3D19, SH3GL2, SH3TC1, SHANK2, SHBG, SHROOM2, SIGLEC1, SIM2, SIPA1L2, SIRT2, SIRT4, SIRT6, SKAP2, SKIC3, SLAIN1, SLC10A1, SLC10A2, SLC12A8, SLC13A1, SLC13A3, SLC14A1, SLC16A14, SLC16A6, SLC16A7, SLC16A9, SLC17A5, SLC19A1, SLC20A1, SLC22A3, SLC22A8, SLC25A17, SLC25A31, SLC25A32, SLC26A7, SLC26A9, SLC27A2, SLC2A10, SLC2A6, SLC2A8, SLC33A2, SLC34A1, SLC34A2, SLC35B4, SLC36A1, SLC37A1, SLC37A3, SLC39A12, SLC41A1, SLC43A1, SLC45A1, SLC46A2, SLC46A3, SLC51A, SLC5A1, SLC5A8, SLC68A1, SLC6A17, SLC6A19, SLC6A20, SLC6A3, SLC6A7, SLC8A3, SLC9A2, SLC9A8, SLCO2A1, SLCO2B1, SLFNL1, SLIT1, SLIT3, SLITRK2, SLMAP, SMAD1, SMC1B, SMC4, SMC6, SMCO3, SMCR8, SMG1, SMG5, SMG9, SMOC2, SMPD1, SMPD2, SMPDL3A, SMPDL3B, SMYD4, SND1, SNRK, SNX31, SORT1, SPAG16, SPAG17, SPAG5, SPATA16, SPINDOC, SPMIP10, SPNS3, SPOCK2, SPRTN, SPRY4, SPTA1, SPTB, SPTBN2, SRARP, SREBF2, SRP72, SS18L1, SSC4D, SSH1, SSX2IP, ST6GALNAC4, STAB2, STAM2, STARD13, STAT6, STEAP3, STK10, STK32A, STK36, STN1, STOML1, STRA6, STRA8, STYXL2, SUCLG1, SULT1B1, SURF1, SUSD1, SV2B, SV2C, SVEP1, SVOP, SVOPL, SYCE3, SYCP1, SYNE3, SYNGR4, SYNJ2, SYPL2, SYT5, SYTL2, SYTL4, SZT2, TACC2, TACC3, TAF1A, TAF5L, TANC1, TANC2, TAP1, TAPBPL, TAPT1, TARBP1, TASL, TASOR, TBC1D21, TBC1D31, TBC1D8B, TBCD, TBCK, TBL3, TBX4, TBXAS1, TCN2, TCOF1, TDO2, TDRD6, TDRD9, TEC, TECPR1, TECPR2, TEKT3, TEKTL1, TENM2, TENT2, TENT4A, TEPSIN, TESK1, TESMIN, TET3, TEX10, TEX14, TEX2, TEX264, TEX9, TFIP11, TFRC, TG, TGM2, THBS4, THOC1, THSD1, THSD4, TIAM1, TIAM2, TICRR, TIFA, TIFAB, TIMM17A, TJP3, TLL2, TLR1, TLR2, TLR3, TLR6, TLR7, TMA16, TMBIM1, TMC8, TMEM129, TMEM131, TMEM132A, TMEM132D, TMEM150B, TMEM174, TMEM175, TMEM181, TMEM182, TMEM184B, TMEM201, TMEM209, TMEM214, TMEM247, TMEM25, TMEM266, TMEM267, TMEM63C, TMEM67, TMEM70, TMEM79, TMEM87B, TMIGD1, TMPRSS15, TMPRSS4, TMPRSS9, TMTC1, TMTC3, TMX3, TNC, TNFAIP3, TNFRSF11B, TNMD, TNN, TNS3, TONSL, TOP1, TOPBP1, TOPORS, TOR1AIP2, TOX3, TOX4, TP53BP1, TPCN2, TPR, TPRA1, TRAF2, TRAF3, TRANK1, TRAPPC9, TRARG1, TRIB1, TRIM11, TRIM21, TRIM32, TRIM45, TRIM46, TRIM58, TRIM65, TRIO, TRIP4, TRMT10C, TRMT44, TROAP, TRPM6, TRPM7, TRPM8, TRPV5, TSC1, TSEN2, TSHZ3, TSNAXIP1, TSPOAP1, TSPYL2, TSSK4, TTBK2, TTC28, TTC38, TTC5, TTC7A, TTC7B, TTF1, TTF2, TTLL7, TUBB1, TUBGCP5, TUBGCP6, TULP4, TUT7, TXLNB, TXNIP, TXNRD2, TYRO3, UBE2T, UBE4B, UBR1, UBXN6, UFL1, UGGT2, ULK2, ULK3, UNC13C, UNC45A, UNC93B1, UPF2, UPK1A, UQCC1, UQCC2, UQCRB, URB1, URGCP, USF3, USO1, USP10, USP20, USP30, USP42, USP43, USP45, USP5, UTP25, UTP3, UVSSA, VAPB, VASN, VCAN, VDR, VIL1, VPS13A, VPS13C, VPS26C, VPS33B, VPS37D, VPS41, VPS50, VPS9D1, VRK3, VSIG10, VTCN1, VWF, WASHC5, WBP4, WDFY4, WDR11, WDR12, WDR19, WDR4, WDR46, WDR53, WDR7, WDR90, WIPF2, WNK2, WNT3A, WSCD2, WWP2, XPNPEP2, XRCC3, XRCC5, YIPF2, YTHDF1, ZBTB25, ZBTB34, ZBTB46, ZBTB48, ZBTB5, ZBTB7C, ZC2HC1A, ZC3H12B, ZC3H4, ZC3H7A, ZCCHC14, ZCCHC2, ZCCHC8, ZDHHC13, ZFAND1, ZFAND2A, ZFAT, ZFC3H1, ZFPM1, ZFR, ZFYVE21, ZFYVE26, ZFYVE9, ZGPAT, ZHX3, ZMAT4, ZMYND19, ZNF18, ZNF236, ZNF263, ZNF335, ZNF462, ZNF483, ZNF512B, ZNF516, ZNF518A, ZNF541, ZNF608, ZNF622, ZNF655, ZNF750, ZNF777, ZNF800, ZNF804B, ZNFX1, ZNHIT2, ZP2, ZZZ3
Column: mmc13.xlsx-Table_S12-Unnamed_3

Genes (1871): A4GNT, AAAS, AACS, AANAT, AARS2, ABCA1, ABCA12, ABCA5, ABCB10, ABCB8, ABCB9, ABCC4, ABCC8, ABCG5, ABHD10, ABHD14B, ABHD16B, ABHD5, ABLIM2, ABRAXAS2, ACAD10, ACADVL, ACAN, ACAP1, ACAP3, ACE2, ACOX2, ACP6, ACR, ACRBP, ACSF2, ACSF3, ADAD2, ADAM17, ADAM19, ADAM22, ADAM8, ADAMTS12, ADAMTS14, ADAMTS4, ADAMTSL4, ADARB1, ADAT1, ADCK1, ADD1, ADGRD1, ADGRF5, ADGRG1, ADGRG3, ADGRG6, ADGRL2, ADORA1, ADPGK, ADRA1A, ADRB2, AEBP1, AEN, AFAP1, AFF3, AGBL2, AGBL5, AGPAT3, AGPAT4, AGRN, AGT, AHDC1, AHSA1, AHSG, AIFM3, AIRE, AK5, AK7, AK8, AKAP1, AKAP11, AKAP13, AKAP3, AKAP9, AKR1A1, AKT2, ALCAM, ALDH1L1, ALDH8A1, ALDOB, ALDOC, ALOX5, ALPK3, AMPH, ANAPC2, ANGPTL4, ANKEF1, ANKFY1, ANKRD12, ANKRD13D, ANKRD24, ANKS3, ANO6, ANXA1, ANXA6, ANXA7, AOAH, AP3B2, AP4M1, AP5M1, APLNR, APMAP, AQP3, ARAF, ARAP1, ARFGAP1, ARFGAP2, ARFGEF2, ARG1, ARHGAP24, ARHGAP32, ARHGAP35, ARHGDIB, ARHGEF10, ARHGEF10L, ARHGEF11, ARHGEF12, ARHGEF28, ARHGEF37, ARID4B, ARID5B, ARMC12, ARMC6, ARPC1B, ARSG, ARSI, ARV1, ARVCF, ASAP2, ASAP3, ASB1, ASB10, ASB15, ASB16, ASCC2, ATAD2, ATAD2B, ATF6B, ATF7IP2, ATG2B, ATG4B, ATM, ATP10B, ATP12A, ATP13A2, ATP13A3, ATP2A3, ATP2B3, ATP2B4, ATP6V0A2, ATP7A, ATP8A2, ATXN10, AURKA, AZIN2, B4GALNT3, BAG5, BAIAP2, BAIAP2L1, BAIAP3, BANF2, BAZ1B, BAZ2A, BBS9, BCDIN3D, BCL2, BCL7B, BCL9, BCL9L, BCO1, BCOR, BHLHE40, BICDL2, BLM, BLTP2, BLZF1, BMP2, BNIP3, BNIPL, BOD1L1, BPTF, BRD9, BRF2, BSN, BSND, BTN1A1, BUB1, BYSL, C10orf71, C17orf67, C18orf54, C1QTNF1, C1RL, C22orf23, C2orf68, C5orf22, C6, C7orf57, CA12, CA5A, CA9, CAB39, CABIN1, CACNA1F, CACNA1I, CACNG1, CAD, CALD1, CALHM5, CALHM6, CAMKK1, CAMSAP1, CAMTA2, CANT1, CARD10, CARD11, CARD14, CARHSP1, CARMIL2, CARS1, CASKIN2, CASP2, CASP6, CATSPERD, CAVIN2, CBR4, CC2D1B, CC2D2A, CCDC112, CCDC122, CCDC127, CCDC138, CCDC146, CCDC152, CCDC158, CCDC171, CCDC181, CCDC198, CCDC63, CCDC66, CCDC68, CCDC71, CCDC81, CCDC83, CCDC88B, CCDC92, CCND1, CCP110, CCR4, CCT3, CCT5, CD101, CD151, CD180, CD276, CD6, CD80, CD93, CDC37, CDC42BPB, CDC42BPG, CDC42EP1, CDCP2, CDH1, CDH15, CDH17, CDH3, CDH4, CDH5, CDHR1, CDHR2, CDK5RAP2, CDK5RAP3, CDK8, CEBPE, CELSR2, CEP104, CEP162, CEP170, CEP350, CEP43, CEP55, CEP63, CEP85, CEP89, CER1, CERK, CERS3, CERS4, CFAP100, CFAP107, CFAP157, CFAP210, CFAP418, CFAP43, CFAP45, CFAP53, CFAP58, CFAP65, CFAP91, CFP, CFTR, CH25H, CHADL, CHCT1, CHD1L, CHD5, CHD6, CHEK1, CHFR, CHGA, CHRD, CHRNA3, CHST10, CHST15, CHTF18, CIAO3, CIB2, CIC, CIMIP2A, CLCN7, CLK1, CLMN, CLPTM1L, CLRN2, CLSTN1, CLSTN2, CLYBL, CMPK2, CNGA4, CNNM4, CNTNAP4, CNTRL, CNTROB, COBLL1, COG3, COG4, COG6, COL12A1, COL15A1, COL16A1, COL18A1, COL1A2, COL20A1, COL22A1, COL24A1, COL27A1, COL3A1, COL4A1, COL4A2, COL4A4, COL4A6, COL6A6, COL7A1, COMMD8, CORIN, CORO1A, CORO6, COX15, CPA1, CPA6, CPAP, CPB1, CPD, CPN2, CPPED1, CPSF1, CPT1B, CPT1C, CRACR2A, CREB3L1, CREB3L2, CREBRF, CRELD1, CROT, CRYBG2, CRYBG3, CRYGC, CRYL1, CSMD2, CSMD3, CSRNP3, CST6, CTDP1, CTNNBIP1, CTRC, CTSK, CTSS, CTSW, CTU2, CUX2, CWF19L1, CX3CR1, CXCR3, CYB561A3, CYBRD1, CYP11A1, CYP1A1, CYP24A1, CYP7A1, CYP7B1, DAGLB, DAP3, DBF4, DBI, DBT, DBX1, DCHS1, DCHS2, DCLRE1A, DCLRE1B, DCLRE1C, DCP1A, DCST1, DCTN1, DCTN6, DDIT4, DDX24, DDX47, DDX54, DEF8, DEGS2, DEK, DENND1C, DENND3, DENND4A, DHCR7, DHODH, DHRS9, DHTKD1, DHX29, DHX34, DHX37, DHX38, DHX57, DICER1, DIS3L2, DISP1, DIXDC1, DLG5, DLK2, DLL1, DLL4, DMAP1, DMGDH, DNAAF1, DNAAF11, DNAAF5, DNAAF8, DNAI2, DNAJC11, DNASE1L3, DNTT, DOCK1, DOCK10, DOCK5, DOCK8, DOP1B, DPH7, DPP10, DPP4, DPP6, DPP9, DPYS, DPYSL4, DQX1, DRC1, DRC2, DRC7, DRP2, DSC2, DSC3, DSE, DSEL, DSG3, DTYMK, DUOX2, DUOXA2, DUS1L, DUS2, DYNC2I2, DYNC2LI1, DYNLT5, DYRK3, DYSF, DZIP1, E2F8, ECD, ECE1, ECHS1, ECI1, EDAR, EDC4, EEA1, EEF2K, EFCAB6, EFCAB7, EFR3A, EGFR, EHBP1, EHD4, EHF, EHMT1, EIF2B5, EIF3I, EIF4E1B, EIF4E2, EIF4G1, EIPR1, ELANE, ELF3, ELL3, EMILIN3, EML1, ENDOD1, ENOPH1, ENPP4, ENPP5, ENTHD1, ENTPD5, EOGT, EPCAM, EPDR1, EPHA1, EPHA8, EPHB6, EPN1, EPRS1, EPS8L3, EPSTI1, ERBIN, ERICH3, ERMN, ERN2, ERP29, ERP44, ESYT1, ETS2, EVI5L, EVPL, EVX2, EXO1, EXO5, EXOC6, EXOC7, EXOC8, EYA3, F13A1, F2R, F2RL1, F2RL2, F5, FAAH, FABP1, FADS2, FADS6, FAM117B, FAM120B, FAM135B, FAM163A, FAM184B, FAM193B, FAM194C, FAM234B, FAN1, FANCD2, FASN, FASTKD4, FAT4, FBF1, FBH1, FBLN7, FBXL18, FBXO17, FBXO4, FBXO47, FBXW5, FCHO1, FCSK, FDFT1, FDXR, FER, FER1L6, FERMT2, FERMT3, FGA, FGD2, FHIP1A, FHOD1, FILIP1L, FKBP4, FLNB, FLT1, FLVCR1, FMO2, FNDC1, FNDC3A, FNIP1, FOXF1, FOXH1, FOXJ1, FOXJ2, FOXJ3, FOXO1, FRAS1, FREM1, FREM2, FRMD4B, FRMPD1, FRY, FSAF1, FSCN1, FSCN2, FSD1, FSD2, FSTL5, FUBP3, FUCA1, FUNDC2, FXR2, G2E3, GABRP, GABRQ, GAK, GAL3ST3, GALNT15, GALNT3, GALNT6, GALR1, GANAB, GAPDHS, GAR1, GARNL3, GATB, GCAT, GCC1, GCM1, GCN1, GCNT1, GDF9, GEMIN4, GEMIN6, GEN1, GET4, GFM2, GFRA3, GGA1, GGCX, GGT7, GK5, GLDC, GLE1, GLIS2, GLRX3, GNA15, GNPAT, GNRHR, GOLGA1, GOLGA3, GOLGA4, GOLGB1, GP6, GPAA1, GPALPP1, GPAT2, GPATCH4, GPC1, GPC4, GPD2, GPR107, GPR137B, GPR142, GPR151, GPR155, GPR156, GPR50, GPR65, GPR83, GPRC5C, GPT, GRAMD1A, GRAMD4, GRID2IP, GRIN2C, GRM3, GRN, GRPEL1, GSE1, GSN, GSTCD, GTF2I, GTF3A, GTF3C1, GTPBP3, GUCA2A, GUCY1A1, GUCY2C, GUF1, GXYLT1, GZMA, H6PD, HABP2, HABP4, HACL2, HAPLN1, HAPLN4, HARS2, HAUS5, HCCS, HCK, HDAC4, HDAC8, HEATR5A, HEATR5B, HELZ, HES6, HGFAC, HID1, HIP1, HIPK2, HIRA, HIVEP2, HK1, HLA-DMA, HMGCR, HMGXB3, HNRNPDL, HOXA3, HPS1, HSD17B7, HSD3B7, HSF5, HSPG2, HTR3A, HTT, IARS1, IARS2, IBSP, ICE2, ICOS, IDH1, IFT54, IFT81, IFTAP, IGDCC3, IGF2R, IGFALS, IGHMBP2, IGSF1, IGSF9B, IL12B, IL17F, IL20RA, ILDR2, IMMP1L, IMPG1, INCENP, INHA, INPP4A, INPP5D, INSYN1, INTS1, INTS6, INTS7, INTS8, IQCE, IQGAP3, IRAK2, IRAK3, IRF3, ISG20L2, ITFG1, ITGA2B, ITGA4, ITGA5, ITGA7, ITGA9, ITIH1, ITIH5, ITSN2, IZUMO1R, JADE1, JADE3, JAK2, JAK3, KANK4, KANSL1, KANSL1L, KANSL3, KARS1, KATNAL2, KAZN, KCNA10, KCNH8, KCNJ6, KCNK1, KCNK6, KCNN4, KDM3B, KDM6A, KDM8, KEL, KIAA0319L, KIAA0930, KIAA1958, KIF11, KIF13A, KIF16B, KIF18A, KIF18B, KIF19, KIF20B, KIF21A, KIF3A, KIF6, KISS1R, KL, KLF11, KLHDC9, KLHL30, KLHL35, KLHL38, KLHL6, KLHL8, KMT2C, KMT5B, KNDC1, KRIT1, KRT13, KSR1, KTN1, KY, KYAT1, LAD1, LAG3, LAMA2, LAMA3, LAMA4, LAMC3, LAP3, LAT, LATS1, LAYN, LBR, LCP2, LCT, LDLR, LGALS2, LGALS3BP, LGALS8, LGR4, LGSN, LIN37, LINGO4, LINS1, LIPC, LIPK, LIPT1, LMAN1, LMCD1, LMF2, LMNA, LMO7, LPIN1, LPIN2, LPIN3, LPP, LRBA, LRFN2, LRP1, LRP4, LRP8, LRRC14B, LRRC17, LRRC19, LRRC2, LRRC20, LRRC24, LRRC47, LRRC69, LRRC71, LRRC8E, LRRFIP1, LRRFIP2, LRRIQ3, LRRK2, LSM14B, LSS, LTA4H, LTBP3, LTF, LTN1, LTO1, LURAP1, LVRN, LYPD3, LYPD4, LYPD6B, LYVE1, LZIC, LZTS2, MACIR, MAK, MAL, MALT1, MAMDC2, MAMDC4, MAML1, MANBA, MANEA, MAP1A, MAP1B, MAP1S, MAP3K4, MAP3K5, MAPDA, MAPK4, MAPKBP1, MAPT, MARK1, MARK3, MASP1, MASP2, MATN2, MCCC1, MCF2L, MCM3AP, MCM8, MCMDC2, MCTP2, MDH1B, MDM2, MED25, MEGF6, MEGF8, MEI1, MEP1A, METTL14, METTL15, METTL26, METTL4, MFAP5, MFN2, MGAT5, MGLL, MIB2, MICALL1, MICU2, MIDEAS, MIEF2, MIMS2, MINK1, MISP, MKI67, MKS1, MLF1, MLH1, MLLT6, MLPH, MMRN1, MMUT, MOB2, MOCOS, MOCS1, MON1B, MORC4, MPDZ, MRGPRF, MRPL11, MRPL19, MRPL55, MRPS23, MRPS27, MRPS30, MRPS5, MRPS6, MRTFA, MRTFB, MSH3, MSH6, MST1, MTA3, MTBP, MTCL1, MTF1, MTFR2, MTHFD1L, MTIF2, MTMR12, MTSS2, MUS81, MVB12B, MVD, MVP, MYBPC1, MYBPC3, MYBPH, MYCBP2, MYCBPAP, MYDGF, MYF5, MYH11, MYH3, MYMK, MYO15B, MYO18A, MYO18B, MYO1H, MYOM2, MYOT, MYT1, MYT1L, MZB1, N4BP3, NADSYN1, NAV3, NBAS, NBEAL2, NCAPG, NCAPG2, NCEH1, NCF2, NCKAP5L, NCLN, NCOA2, NCOR1, NDC1, NDUFAF7, NDUFB2, NDUFB4, NEDD1, NEFM, NEIL1, NEK8, NEO1, NES, NETO1, NEU1, NEXMIF, NFAT5, NFATC2, NFE2L1, NFRKB, NFX1, NGEF, NHLRC1, NHLRC3, NHSL1, NID1, NIN, NKD1, NKPD1, NKX3-1, NLRC5, NLRP3, NME7, NMUR2, NNMT, NNT, NOC3L, NOC4L, NOD2, NOL11, NOL6, NOL9, NOM1, NOP14, NOP2, NOP56, NOS2, NOX3, NOXO1, NPHP4, NPTX2, NR4A1, NRDC, NRDE2, NRIP1, NRP1, NRP2, NRROS, NT5E, NTF4, NTPCR, NTSR1, NUAK2, NUFIP1, NUGGC, NUP133, NUP155, NUP188, NUP210, NUP210L, NUP42, NUP62, NUP88, NVL, NWD2, NXPH3, NYAP1, OASL, ODF2, ODR4, OGDHL, OLFM1, OLFML3, OMD, OPLAH, ORC4, ORC6, OS9, OSBPL10, OSBPL11, OSBPL2, OSER1, OSGIN1, OSMR, OTOL1, OTUB2, OTUD4, OTUD7B, OTULINL, P2RX4, P2RX7, P2RY6, P3H1, PACS1, PADI1, PADI6, PALD1, PALS1, PAM, PAMR1, PAN3, PANK4, PAPLN, PAQR8, PARD3, PARD6A, PARP11, PARVG, PASK, PATJ, PAX1, PCCA, PCDH12, PCED1A, PCK1, PCK2, PCM1, PCNX1, PCNX4, PCP2, PCSK4, PDCD11, PDCD6IP, PDE10A, PDE12, PDE1A, PDE3B, PDE6A, PDE9A, PDF, PDGFA, PDK4, PECAM1, PELP1, PEMT, PEPD, PES1, PEX1, PFAS, PFKFB3, PGAM5, PGBD5, PGC, PGM2, PHACTR2, PHACTR4, PHF2, PHRF1, PHYHD1, PICALM, PID1, PIDD1, PIEZO2, PIGG, PIGT, PIGU, PIGV, PIK3CD, PIK3R1, PIK3R5, PIK3R6, PIKFYVE, PINX1, PITPNM2, PITPNM3, PIWIL2, PKD1, PKHD1L1, PKIB, PKP3, PLA2G1B, PLA2G4D, PLA2G5, PLA2G6, PLB1, PLCB3, PLCE1, PLCG2, PLEKHA4, PLEKHA6, PLEKHA7, PLEKHA8, PLEKHG1, PLEKHG6, PLEKHM3, PLEKHS1, PLIN2, PLK1, PLK3, PLPP5, PLPP7, PLXNA4, PLXNB2, PLXND1, PM20D2, PMCH, PMS1, PMVK, PNKP, PNLDC1, PNLIP, POC1A, POGK, POGLUT1, POLA2, POLD1, POLE, POLR1G, POLR1H, POMGNT2, POMT1, POPDC2, POR, POSTN, POU2AF3, PPARGC1B, PPEF1, PPFIA4, PPIC, PPIL4, PPIL6, PPL, PPM1K, PPP1R13B, PPP1R16A, PPP1R26, PPP1R37, PPP6R2, PPWD1, PRDM14, PRDM16, PRF1, PRIMPOL, PRKCQ, PRKG2, PROCA1, PROCR, PRODH2, PROKR1, PROM2, PRPH2, PRR12, PRR19, PRRC2C, PRSS53, PRSS54, PRTG, PSMG3, PTBP3, PTCH2, PTGDR, PTGER4, PTGES2, PTGFRN, PTGR1, PTPDC1, PTPN13, PTPN14, PTPN23, PTPN4, PTPRB, PTPRQ, PTPRU, PTPRZ1, PUS1, PVALB, PXDN, PXK, PYGM, QRICH1, QRICH2, QSOX1, RAB11FIP4, RAB11FIP5, RAB3GAP2, RAD17, RADX, RANGRF, RAPGEF1, RAPGEF4, RASAL1, RASGEF1A, RASGRF2, RASGRP4, RBM19, RBM26, RBM33, RBM44, RBP3, RBPJL, RC3H1, RCC1L, RCSD1, RDH13, RECQL5, RELN, RELT, REM1, RENBP, RETSAT, REV1, REV3L, RFX2, RGR, RGS1, RGS12, RGS17, RGS19, RGS20, RGS22, RGS5, RGS8, RGS9, RHBDD1, RHBDL3, RHOU, RIC1, RIC3, RIC8A, RIF1, RIMBP2, RIN1, RIOX2, RIPK4, RMP64, RNASEL, RND1, RNF103, RNF138, RNF157, RNF17, RNF182, RNF186, RNF212B, RNFT1, RNH1, ROBO2, RPA1, RPAP1, RPAP3, RPN2, RRAD, RRBP1, RRP1, RRP12, RSRP1, RTL6, RTN4IP1, RTTN, RUBCNL, RXRG, RYR1, SACK1B, SACK1E, SACK1G, SACK1H, SALL3, SAMD11, SAMD4A, SAMD4B, SAMSN1, SANBR, SARDH, SASH3, SAXO1, SAXO4, SBNO2, SCARA3, SCARB1, SCARB2, SCLY, SCN3A, SCN4A, SCN8A, SCNN1G, SCYL1, SCYL3, SDCBP2, SDK1, SDK2, SEC16A, SEC16B, SEC24D, SECISBP2, SEL1L3, SELP, SEMA4A, SEMA4F, SEMA4G, SEMA6A, SEPSECS, SERAC1, SERINC1, SERINC2, SERPINA11, SERPINA7, SERPINB2, SERPING1, SESN2, SETD2, SETD3, SETD7, SEZ6L, SFMBT2, SFTPB, SFTPC, SFTPD, SGCG, SGPP2, SGSH, SGSM3, SH2D3C, SH3BP1, SH3BP2, SH3BP4, SH3BP5, SH3D19, SH3GL2, SH3TC1, SHANK2, SHBG, SHROOM2, SIGLEC1, SIM2, SIPA1L2, SIRT2, SIRT4, SIRT6, SKAP2, SKIC3, SLAIN1, SLC10A1, SLC10A2, SLC12A8, SLC13A1, SLC13A3, SLC14A1, SLC16A14, SLC16A6, SLC16A7, SLC16A9, SLC17A5, SLC19A1, SLC20A1, SLC22A3, SLC22A8, SLC25A17, SLC25A31, SLC25A32, SLC26A7, SLC26A9, SLC27A2, SLC2A10, SLC2A6, SLC2A8, SLC33A2, SLC34A1, SLC34A2, SLC35B4, SLC36A1, SLC37A1, SLC37A3, SLC39A12, SLC41A1, SLC43A1, SLC45A1, SLC46A2, SLC46A3, SLC51A, SLC5A1, SLC5A8, SLC68A1, SLC6A17, SLC6A19, SLC6A20, SLC6A3, SLC6A7, SLC8A3, SLC9A2, SLC9A8, SLCO2A1, SLCO2B1, SLFNL1, SLIT1, SLIT3, SLITRK2, SLMAP, SMAD1, SMC1B, SMC4, SMC6, SMCO3, SMCR8, SMG1, SMG5, SMG9, SMOC2, SMPD1, SMPD2, SMPDL3A, SMPDL3B, SMYD4, SND1, SNRK, SNX31, SORT1, SPAG16, SPAG17, SPAG5, SPATA16, SPINDOC, SPMIP10, SPNS3, SPOCK2, SPRTN, SPRY4, SPTA1, SPTB, SPTBN2, SRARP, SREBF2, SRP72, SS18L1, SSC4D, SSH1, SSX2IP, ST6GALNAC4, STAB2, STAM2, STARD13, STAT6, STEAP3, STK10, STK32A, STK36, STN1, STOML1, STRA6, STRA8, SUCLG1, SULT1B1, SURF1, SUSD1, SV2B, SV2C, SVEP1, SVOP, SVOPL, SYCE3, SYCP1, SYNE3, SYNGR4, SYNJ2, SYPL2, SYT5, SYTL2, SYTL4, SZT2, TACC2, TACC3, TAF1A, TAF5L, TANC1, TANC2, TAP1, TAPBPL, TAPT1, TARBP1, TASL, TASOR, TBC1D21, TBC1D31, TBC1D8B, TBCD, TBCE, TBCK, TBL3, TBX4, TBXAS1, TCN2, TCOF1, TDO2, TDRD6, TDRD9, TEC, TECPR1, TECPR2, TEKT3, TEKTL1, TENM2, TENT2, TENT4A, TEPSIN, TESK1, TESMIN, TET3, TEX10, TEX14, TEX2, TEX264, TEX9, TFIP11, TFRC, TG, TGM2, THBS4, THOC1, THSD1, THSD4, TIAM1, TIAM2, TICRR, TIFA, TIFAB, TIMM17A, TJP3, TLL2, TLR1, TLR2, TLR3, TLR6, TLR7, TMA16, TMBIM1, TMC8, TMEM129, TMEM131, TMEM132A, TMEM132D, TMEM150B, TMEM174, TMEM175, TMEM181, TMEM182, TMEM184B, TMEM201, TMEM209, TMEM214, TMEM247, TMEM25, TMEM266, TMEM267, TMEM63C, TMEM67, TMEM70, TMEM79, TMEM87B, TMIGD1, TMPRSS15, TMPRSS4, TMPRSS9, TMTC1, TMTC3, TMX3, TNC, TNFAIP3, TNFRSF11B, TNMD, TNN, TNS3, TONSL, TOP1, TOPBP1, TOPORS, TOR1AIP2, TOX3, TOX4, TP53BP1, TPCN2, TPR, TPRA1, TRAF2, TRAF3, TRANK1, TRAPPC9, TRARG1, TRIB1, TRIM11, TRIM21, TRIM32, TRIM45, TRIM46, TRIM58, TRIM65, TRIO, TRIP4, TRMT10C, TRMT44, TROAP, TRPM6, TRPM7, TRPM8, TRPV5, TSC1, TSEN2, TSHZ3, TSNAXIP1, TSPOAP1, TSPYL2, TSSK4, TTBK2, TTC28, TTC38, TTC5, TTC7A, TTC7B, TTF1, TTF2, TTLL7, TUBB1, TUBGCP5, TUBGCP6, TULP4, TUT7, TXLNB, TXNIP, TXNRD2, TYRO3, UBE2T, UBE4B, UBR1, UBXN6, UFL1, UGGT2, ULK2, ULK3, UNC13C, UNC45A, UNC93B1, UPF2, UPK1A, UQCC1, UQCC2, UQCRB, URB1, URGCP, USF3, USO1, USP10, USP20, USP30, USP42, USP43, USP45, USP5, UTP25, UTP3, UVSSA, VAPB, VASN, VCAN, VDR, VIL1, VPS13A, VPS13C, VPS26C, VPS33B, VPS37D, VPS41, VPS50, VPS9D1, VRK3, VSIG10, VTCN1, VWF, WASHC5, WBP4, WDFY4, WDR11, WDR12, WDR19, WDR4, WDR46, WDR53, WDR7, WDR90, WIPF2, WNK2, WNT3A, WSCD2, WWP2, XPNPEP2, XRCC3, XRCC5, YIPF2, YTHDF1, ZBTB25, ZBTB34, ZBTB46, ZBTB48, ZBTB5, ZBTB7C, ZC2HC1A, ZC3H12B, ZC3H4, ZC3H7A, ZCCHC14, ZCCHC2, ZCCHC8, ZDHHC13, ZFAND1, ZFAND2A, ZFAT, ZFC3H1, ZFPM1, ZFR, ZFYVE21, ZFYVE26, ZFYVE9, ZGPAT, ZHX3, ZMAT4, ZMYND19, ZNF18, ZNF236, ZNF263, ZNF335, ZNF462, ZNF483, ZNF512B, ZNF516, ZNF518A, ZNF541, ZNF608, ZNF622, ZNF655, ZNF750, ZNF777, ZNF800, ZNF804B, ZNFX1, ZNHIT2, ZP2, ZZZ3
Column: mmc13.xlsx-Table_S12-Unnamed_4

Genes (92): ABCA5, ADAM28, ANO6, AP3B2, APBB1IP, ASAP1, ASB14, ATP13A4, BCO1, BZW2, CA2, CABP2, CDCA7L, CDH4, CDH9, CDK6, CLK4, COL19A1, COL24A1, CRHR2, CRISP2, CYB5R3, DNASE2B, DPY19L1, DSC3, DUOX2, ECE1, ENKD1, ENPP3, FAM184B, FANCE, FN3K, FRK, FRMD3, GABRA6, GIPR, GPR153, GRK1, GUF1, HSF2BP, INPP4B, INSIG2, KHDRBS2, KRT14, LHFPL1, LHFPL7, LPO, LRIG3, MAP4K1, ME1, MRPL55, MTRF1L, MYO1H, MYO5C, NAV3, NCMAP, NEMP2, NHSL1, NUP210L, PALM3, PFKL, PGLYRP2, PLXNA4, POLR3G, PTX3, SCN3A, SCN8A, SEPTIN4, SLC27A2, SLC34A2, SLC5A8, SLC5A9, SLC9A2, SMPDL3B, SORCS3, SPINK6, SPTA1, SYCP2, TANC1, TBC1D9B, TEDC1, TLR6, TNN, TRIM21, TRIM36, TXK, TYRP1, UGGT2, USP43, VARS2, WDR76, WEE2
Column: mmc13.xlsx-Table_S12-Unnamed_6

Genes (91): ABCA5, ADAM28, ANO6, AP3B2, APBB1IP, ASAP1, ASB14, ATP13A4, BCO1, BZW2, CA2, CABP2, CDCA7L, CDH4, CDH9, CDK6, CLK4, COL19A1, COL24A1, CRHR2, CRISP2, CYB5R3, DNASE2B, DPY19L1, DSC3, DUOX2, ECE1, ENKD1, ENPP3, FAM184B, FANCE, FN3K, FRK, FRMD3, GABRA6, GIPR, GPR153, GRK1, GUF1, HSF2BP, INPP4B, INSIG2, KHDRBS2, KRT14, LHFPL1, LHFPL7, LPO, LRIG3, MAP4K1, ME1, MRPL55, MTRF1L, MYO1H, MYO5C, NAV3, NCMAP, NEMP2, NHSL1, NUP210L, PALM3, PFKL, PGLYRP2, PLXNA4, POLR3G, PTX3, SCN3A, SCN8A, SLC27A2, SLC34A2, SLC5A8, SLC5A9, SLC9A2, SMPDL3B, SORCS3, SPINK6, SPTA1, SYCP2, TANC1, TBC1D9B, TEDC1, TLR6, TNN, TRIM21, TRIM36, TXK, TYRP1, UGGT2, USP43, VARS2, WDR76, WEE2
Column: mmc13.xlsx-Table_S12-Unnamed_7

Paper: PMC8980745 (part 2 of 35)
